Paper: PMC3218959
Source: Rummagene, which extracts columns of genes from supplementary tables. Genes are given as human symbols even where the study used another organism, and not in the table's order.

Column: bcr2913.nxml--Symbol
Caption: a set of approximately 70 genes in ER-positive breast cancer cells. Of these, high **1**  List of genes in the 14-3-3ζ gene signature, based on SAM analysisAURKBBIRC5BUB1CDC20CDC25BCDCA8CENPACEP55CKS2CYC1DGAT1EXOSC4FAM82BGPR172AHMMRHSPB8KPNA2NDRG1PCSK1NPLK1RECQL4SLC16A3SLC39A4SQLETPX2TRIP13UBE2CUBE2SYWHAZ
Genes (29): AURKB BIRC5 BUB1 CDC20 CDC25B CDCA8 CENPA CEP55 CKS2 CYC1 DGAT1 EXOSC4 HMMR HSPB8 KPNA2 NDRG1 PCSK1N PLK1 RECQL4 RMDN1 SLC16A3 SLC39A4 SLC52A2 SQLE TPX2 TRIP13 UBE2C UBE2S YWHAZ
